Paper: PMC12849667
Source: Rummagene, which extracts columns of genes from supplementary tables. Genes are given as human symbols even where the study used another organism, and not in the table's order.

Column: 12931_2025_3492_MOESM2_ESM.docx-4-Gene_name
Genes (47): AFDN, CDH1, CDH2, CDH3, CGN, CLDN1, CLDN10, CLDN16, CLDN2, CLDN3, CLDN4, CLDN5, CLDN7, CLDN8, CLDN9, CTNNAL1, CTNNB1, CTNNBIP1, CTNND1, CXADR, DSC1, DSC2, DSC3, DSP, F11R, GJB2, JAM2, JAM3, JUP, MAGI1, MAGI2, MAGI3, MARVELD2, MPDZ, MPP1, MPP7, OCLN, PCDH1, PTEN, PTPRM, SYMPK, TJP1, TJP2, TJP3, VCL, WNK4, YBX3
